Source: Rummagene, which extracts columns of genes from supplementary tables. Genes are given as human symbols even where the study used another organism, and not in the table's order.

Genes (854): AAK1, AATF, ABCF1, ABI1, ABL2, ABLIM1, ACACA, ACAP2, ACIN1, ACLY, ACSS2, ADAM17, ADD1, ADD3, ADGRL2, ADNP, ADSL, AEBP2, AFAP1L2, AFDN, AFF4, AGAP1, AHCTF1, AHNAK, AHNAK2, AIFM1, AJUBA, AKAP1, AKAP10, AKAP11, AKAP13, AKAP17A, AKAP8, AKT1, AKT1S1, AKT2, ALDOA, ALS2, AMFR, AMPD2, ANAPC1, ANAPC4, ANKHD1, ANKIB1, ANKLE2, ANKZF1, ANLN, AP3B1, APBB2, APEH, ARAF, ARAP1, ARCN1, ARFGAP2, ARFGEF1, ARFGEF2, ARHGAP1, ARHGAP12, ARHGAP21, ARHGAP29, ARHGAP32, ARHGAP35, ARHGAP5, ARHGEF1, ARHGEF12, ARHGEF17, ARHGEF18, ARHGEF2, ARHGEF5, ARHGEF7, ARID1A, ARID4B, ARL6IP4, ASAP1, ASAP2, ASMTL, ATF7IP, ATP1A1, ATP2B1, ATRIP, ATRX, ATXN2L, BABAM1, BACC1, BACH1, BAD, BAG6, BAIAP2, BAIAP2L1, BAZ1A, BAZ1B, BBX, BCAR1, BCKDHA, BCL2L12, BCL2L13, BCL9, BCL9L, BCLAF1, BCR, BDP1, BEND3, BET1, BET1L, BICD2, BIRC6, BNIP2, BOD1L1, BRAF, BRD3, BSG, BUD13, BYSL, C12orf43, C14orf93, C17orf75, C19orf33, C1orf52, C2CD2, C2CD5, C6orf132, CAAP1, CAD, CALD1, CAMKK1, CAMKK2, CAMSAP1, CAMSAP2, CAMSAP3, CANX, CAPZA1, CAPZA2, CARHSP1, CASC3, CAST, CAVIN1, CAVIN3, CBR1, CCAR2, CCDC43, CCDC6, CCDC85C, CCDC86, CCDC9, CCDC93, CCDC9B, CCND2, CCNK, CCNL1, CCNY, CCNYL1, CD302, CD44, CDC37, CDC42BPB, CDC42EP1, CDH11, CDK12, CDK13, CDK16, CDK18, CDK7, CDKN2AIP, CDS2, CDYL, CEP170, CEP170B, CEP85L, CFAP77, CFL1, CFL2, CHAMP1, CHD3, CHD8, CHLSN, CHMP2B, CHTF18, CIC, CLASP1, CLASP2, CLINT1, CLK3, CLNS1A, CMTR1, CNKSR1, COBLL1, COG4, COL11A1, COL17A1, COL19A1, COL22A1, COL3A1, COL4A6, COPA, COPB2, COPE, CRACR2A, CRK, CTIF, CTNNA1, CTNNB1, CTNND1, CTPS1, CTR9, CTTNBP2NL, CUL4A, CWF19L2, DAB2IP, DAP, DAXX, DBN1, DCAF5, DCAF6, DCTPP1, DDB2, DDX10, DDX20, DDX21, DDX24, DDX42, DDX46, DDX51, DDX54, DEK, DENND4A, DENND4C, DENND5A, DGCR8, DHX16, DHX57, DHX9, DIAPH1, DIDO1, DLG5, DLGAP4, DNAJC2, DNAJC21, DNAJC5, DNM1L, DNMT1, DOCK5, DOCK7, DPF2, DPM1, DSP, DTL, DTNBP1, DTX3L, DVL1, DVL3, DYNC1H1, DYNC1LI1, DYTN, EAF1, EBAG9, EDN3, EEF1B2, EEF1D, EEF2, EEF2K, EGFR, EHBP1, EHBP1L1, EHD2, EHMT2, EI24, EIF1, EIF2A, EIF2AK4, EIF2B4, EIF2B5, EIF2S2, EIF3A, EIF3G, EIF3H, EIF3J, EIF4B, EIF4EBP1, EIF4ENIF1, EIF4G1, EIF4G2, EIF4G3, EIF5B, EML3, EPB41L3, EPHA2, EPN1, EPPK1, EPS15, EPS15L1, EPS8L1, EPS8L2, ERBB2, ERBB3, ERCC5, ERCC6, ERCC6L, ERICH1, ERRFI1, ESF1, ESYT1, EVPL, EWSR1, EXOC8, EXOSC2, EXOSC3, EXOSC9, FAF1, FAM193A, FAM53B, FAM53C, FASN, FBL, FCHO2, FEZ1, FGD1, FGD4, FGD6, FILIP1L, FIP1L1, FKBP15, FLII, FLNA, FLNB, FLNC, FMNL2, FNBP1, FNBP1L, FNBP4, FOSL2, FOXK1, FOXK2, FRMD6, FRMD8, FRY, FRYL, FTHL17, FUNDC2, FXR2, G3BP1, G3BP2, GAB1, GAPDH, GAPVD1, GATAD2A, GBF1, GCC1, GCFC2, GDI2, GEMIN5, GIGYF1, GIGYF2, GIT1, GLCCI1, GLI4, GLYR1, GMIP, GNG12, GNL1, GOLGA3, GOLGA4, GOLGA5, GOLGB1, GPALPP1, GPATCH8, GPBP1L1, GPHN, GPKOW, GPN1, GPS1, GRIP1, GRK2, GSE1, GSPT1, GTF2I, GTSE1, GYS1, H1-10, H1-2, H1-3, H1-4, H1-5, HACD3, HAPSTR1, HAUS6, HCFC1, HDAC1, HDAC2, HDAC4, HDAC7, HDGF, HDGFL2, HIRIP3, HMGA1, HMGA2, HMGCS1, HNRNPC, HNRNPD, HNRNPK, HNRNPM, HNRNPU, HNRNPUL2, HOMER3, HS1BP3, HSP90AA1, HSP90B1, HSPA4, HSPB1, HSPD1, HSPH1, HTATSF1, HTT, HUWE1, IBTK, ICE1, IFI16, IGF2BP1, IGF2BP2, IGF2BP3, IGF2R, IL1RAP, ILF3, ILKAP, IMPDH2, INCENP, INTS1, IQGAP1, IQSEC1, IQSEC2, IRF2BP2, IRF2BPL, IRF3, IRF6, IRS1, IRS2, ISCU, ITGB4, ITPR3, ITSN1, ITSN2, IVL, IVNS1ABP, IWS1, JPT1, JUN, JUNB, KANK1, KANK2, KCTD12, KDM1A, KDM2A, KHSRP, KIAA1143, KIAA1671, KIF13A, KIF1B, KIF1C, KIF21A, KIF5B, KIFAP3, KLC1, KLC2, KLC3, KLC4, KLF3, KMT2A, KPNA3, KRI1, KRR1, KTN1, L3MBTL2, L3MBTL3, LAD1, LARP1, LARP4, LARP4B, LAS1L, LASP1, LATS1, LEMD2, LEO1, LGALSL, LIG1, LIG3, LIMA1, LIN9, LMNA, LMNB1, LMNB2, LMO7, LPIN3, LRBA, LRCH1, LRCH4, LRRFIP1, LRRFIP2, LRWD1, LSM10, LSM12, LSM14A, LSP1, LSR, LUZP1, LYN, LYSMD2, LYST, LZTFL1, LZTS2, MACF1, MAP1A, MAP1B, MAP1S, MAP2, MAP2K2, MAP3K2, MAP3K20, MAP3K7, MAP4, MAP4K4, MAP4K5, MAP7D1, MAPK1, MAPK14, MAPK1IP1L, MAPK3, MAPK8IP3, MARCKS, MARCKSL1, MARVELD2, MAST4, MATR3, MAVS, MCM2, MCM6, MCMBP, MCRIP1, MCRS1, MDH1, MDM2, MED24, MEF2D, MFAP1, MIB2, MICAL3, MICALL1, MIDEAS, MIEF1, MINK1, MISP, MORC2, MPDZ, MPHOSPH10, MPHOSPH6, MPLKIP, MPP7, MPRIP, MPZL2, MRTFA, MTA1, MTDH, MTFR1, MTFR1L, MYBBP1A, MYCBP2, MYH10, MYO18A, MYO5A, MYO9B, MYSM1, N4BP1, NAA30, NAB1, NAB2, NAF1, NAP1L4, NAV1, NBEAL2, NBN, NCAPH2, NCBP3, NCCRP1, NCK1, NCOA3, NCOA5, NCOR1, NCOR2, NDRG1, NDRG2, NECTIN1, NEK9, NELFA, NELFE, NEMF, NF1, NFATC2IP, NFRKB, NHERF1, NHS, NHSL1, NHSL3, NIBAN2, NIPBL, NKAP, NKTR, NMD3, NMT1, NOB1, NOL8, NOP2, NOP56, NPM1, NRBP1, NRDC, NSFL1C, NSRP1, NSUN2, NSUN4, NUCKS1, NUCLEOLIN, NUFIP2, NUMA1, NUMB, NUP153, NUP155, NUP160, NUP188, NUP214, NUP35, NUP50, NUP88, NUP98, OGA, OGFR, OSBP, OSBPL11, OSBPL1A, OSBPL3, OTUD4, OTUD5, PA2G4, PABIR1, PABPN1, PACSIN3, PAFAH1B2, PAK1, PAK2, PAK4, PALLD, PALM2AKAP2, PARD3, PARD6G, PARN, PATJ, PAXX, PCBP2, PCF11, PCIF1, PCM1, PCNP, PCYT1A, PCYT1B, PDCD4, PDE12, PDHA1, PDIA6, PDLIM2, PDLIM4, PDS5A, PDS5B, PDZD8, PEA15, PEAK1, PELP1, PFKFB2, PFKFB3, PFKP, PGAM1, PGK1, PGM2L1, PGRMC1, PGRMC2, PHACTR4, PHC3, PHF2, PHLDB2, PHRF1, PI4K2A, PI4KB, PIEZO1, PIK3C2A, PIKFYVE, PKM, PKN1, PKN2, PKP1, PKP2, PKP3, PLA2G4A, PLCB3, PLCD1, PLCH2, PLEC, PLEKHA5, PLEKHF1, PLEKHG3, PLEKHG5, PLS3, PLXDC2, PML, PNISR, PNKP, PNN, POLD3, POLDIP2, POLE4, PPFIA3, PPFIBP1, PPID, PPP1R10, PPP1R12A, PPP1R13L, PPP1R14A, PPP1R14B, PPP1R14C, PPP1R18, PPP1R9B, PPP6R1, PPP6R3, PRDM10, PRDM2, PRKAB2, PRKAR1A, PRKAR2A, PRKCD, PRKD2, PRKDC, PRKRA, PROSER2, PRPF3, PRPF40B, PRPSAP2, PRRC2A, PRRC2B, PRRC2C, PSIP1, PSMA2, PSMA5, PSMD1, PSMD2, PSMD4, PTBP3, PTDSS2, PTK2, PTK2B, PTMA, PTPN1, PTPN12, PTPN13, PTPN14, PTPN2, PTPRA, PTS, PUM2, PURB, PWP1, PXN, R3HDM1, RAB11FIP5, RAB12, RAB6A, RAB6C, RAB7A, RABGAP1, RABGAP1L, RABGEF1, RAD18, RAD23B, RALBP1, RALGAPA1, RALGPS2, RANBP2, RASAL2, RAVER1, RB1, RB1CC1, RBBP6, RBBP8, RBM10, RBM14, RBM15, RBM15B, RBM25, RBM26, RBM33, RBM34, RBM39, RBM5, RBM7, RBM8A, RCC1, REEP4, RELCH, REPS1, RER1, RERE, RETREG2, RETREG3, RGS12, RHBDF1, RHBDF2, RICTOR, RIN1, RIOK2, RIPOR1, RNF113A, RNF20, RPL23A, RPL29, RPL30, RPL34, RPLP2, RPS6KA1, RPS6KA3, RPS6KA4, RSL1D1, SACK1B, SACK1C, SACK1G, SACK1H, SCD, SERBP1, SFN, SH3BP1, SH3BP5L, SLC16A1, SLC1A5, SPAG9, SPECC1L, SSB, ST13, STK26, STUB1, TMBIM1, TP53BP2, TP53I11, TP63, TRIP10, TSLIG2, UPF2, WDR77, YWHAE, YWHAZ, ZC3HC1, ZMYND8
Column: elife-27356-supp3.xlsx-phosphoproteomics_PKC_and_contr-Unnamed_2
Caption: time points were enriched for phosphopeptides using HILIC pre-fractionation and titanium dioxide affinity chromatography (**Supplementary file 3**)  Phosphoproteomics data for pairwise comparisons at 4 and 8 hr in suspension relative to the 0 hr control

Genes (37): ATF2, ATF3, BATF, CREB1, DDIT3, DUSP10, DUSP6, ELAVL1, FOS, FOSB, FOSL1, FOSL2, JDP2, JUNB, JUND, KLF4, MAF, MAFA, MAFB, MAFF, MAFG, MAFK, MAPT, MAX, MEF2C, NFATC1, NFATC3, NFKB1, NRF1, NRL, PPP3CA, PPTC7, PRDM1, PTPN1, PTPN13, STMN1, ZNF750
Column: elife-27356-supp13.xlsx-Sheet1-List_of_qPCR_primers
Caption: Expression Viewer (MeV_4_8) or GraphPad Prism 7. Sequences of qPCR primers are provided in **Supplementary file 13**  List of qPCR primers

Genes (10): FOSL1, FOSL2, JUND, MAF, MAFA, MAFB, MAFF, MAFG, MAFK, NRL
Column: elife-27356-supp7.xlsx-Sheet1-Supplementary_File_7
Caption: knockdown (values plotted are means of three independent transfections normalised against scrambled control; see **Supplementary file 7**)  Effect of DUSP6 and DUSP10 knockdown on AP1 transcription factor expression.p-values generated for RT qPCR of AP1 factors relative to control cells (siSCR) by two-way ANOVA

Genes (6): DUSP10, DUSP6, PPP3CA, PPTC7, PTPN1, PTPN13
Column: elife-27356-supp10.xlsx-Sheet1-Supplementary_File_10
Caption: µg/ml doxycycline for 8, 24 or 48 hr (n = 3 independent cultures; see **Supplementary file 10**)  One-way non-parametric ANOVA (Friedman test) with Dunn's multiple comparisons test for the effect of overexpressing DUSP6 and DUSP10 on mRNA levels of the pro-commitment phosphatases, determined by RT-qPCR

Genes (22): DUSP1, DUSP10, DUSP14, DUSP5, DUSP6, DUSP7, INPP1, INPP5J, INPPL1, MTMR10, PPM1D, PPP1CA, PPP2R2A, PPP2R3B, PPP3CA, PPTC7, PTP4A1, PTPN1, PTPN12, PTPN13, PTPRE, SSH1
Column: elife-27356-supp11.xlsx-Sheet1-Supplementary_File_11
Caption: sets of RNAi oligos. The sequences of the siRNA oligos are provided in the **Supplementary file 11**  siRNA library for phosphatase knockdown

Paper: PMC5667932
